Paper: PMC7131892 (part 11 of 222)
Gene lists read by software from the paper's tables and supplementary files (Rummagene). Names were converted to human gene symbols, whatever the organism studied; row order is not kept.

Column: NIHMS1554664-supplement-Sup_DataSet_5.xlsx-GO_ASD-Unnamed_105
Caption: top of the list by performing an incremental enrichment analysis (Methods, see Supplementary Data 4–**5**)  Supplementary Data 5 Gene ontologies of brain disorder risk genes based on cMAGMA
Genes (41): ABCB8, ADAM2, ANAPC2, ARV1, ATP5PO, CADPS, CD226, CINP, CLCN3, CNOT1, CPEB1, CRB1, EGF, FGFR4, FOXRED1, GJB2, GRM2, HOMER2, HPGD, IFT122, IFT52, KIF21B, LEP, LSM5, MIGA2, NCF1, NEURL1, NOS3, PARD3, PDGFRB, PLPPR3, PML, POT1, RAB23, RFTN1, SEM1, SFXN1, SUPV3L1, SYNCRIP, UBE2B, ZCRB1

Column: NIHMS1554664-supplement-Sup_DataSet_5.xlsx-GO_ASD-Unnamed_106
Caption: top of the list by performing an incremental enrichment analysis (Methods, see Supplementary Data 4–**5**)  Supplementary Data 5 Gene ontologies of brain disorder risk genes based on cMAGMA
Genes (40): ASTN1, BDNF, BLVRA, CITED2, DET1, DHX9, DSC2, EIF4A2, ELOVL7, ENDOG, ESAM, FBP2, FGF7, FZD3, HRG, IER2, INO80, KIF17, MCM8, MLH3, PANX1, PLN, PPP1R13L, PRKCD, PRKRIP1, PRSS12, PTPMT1, RAD51C, RAE1, RPL27, RPS14, SEZ6L2, SHISA9, SNRPF, SNX3, SPTBN2, STK4, UBC, YWHAZ, ZFYVE28

Column: NIHMS1554664-supplement-Sup_DataSet_5.xlsx-GO_ASD-Unnamed_107
Caption: top of the list by performing an incremental enrichment analysis (Methods, see Supplementary Data 4–**5**)  Supplementary Data 5 Gene ontologies of brain disorder risk genes based on cMAGMA
Genes (41): AKT1, ATP5MGL, CALB1, CCDC181, CDC25A, CDC25B, CDK5R1, CEP70, DDX19B, DSG1, EXOC4, FABP5, FCER2, FGF19, G6PC1, GPX4, GRIN2B, HMGCR, IGF1R, ILK, ITGA2, JAM3, LRRC4, MAX, MPP7, NDUFS8, NECTIN1, NRXN1, PRKAG2, PSMA1, QTRT2, RNF113B, RYR2, SALL4, SEPTIN4, SHKBP1, TBXT, TMEM123, TRA2B, TRAF6, TTLL5

Column: NIHMS1554664-supplement-Sup_DataSet_5.xlsx-GO_ASD-Unnamed_108
Caption: top of the list by performing an incremental enrichment analysis (Methods, see Supplementary Data 4–**5**)  Supplementary Data 5 Gene ontologies of brain disorder risk genes based on cMAGMA
Genes (40): ACSL1, ADGRA3, ATP6V1E2, B2M, BMP7, CDKN2D, CNN3, COQ5, CRBN, DDX25, DHX38, DLG5, DSC3, EEF2, GCK, GRIN3A, HACD1, INPP5K, KAT2B, KDF1, KIF3B, NRXN1, NTRK3, OR56A1, OTX2, PLIN3, PRKCB, PRMT1, PTPRE, RECQL4, RPL11, SHC1, SHH, SLIRP, SOX6, STMN2, USP6, WDR33, WNT4, YWHAZ

Column: NIHMS1554664-supplement-Sup_DataSet_5.xlsx-GO_ASD-Unnamed_109
Caption: top of the list by performing an incremental enrichment analysis (Methods, see Supplementary Data 4–**5**)  Supplementary Data 5 Gene ontologies of brain disorder risk genes based on cMAGMA
Genes (39): ACTR3, AGTRAP, AJUBA, AMIGO1, ATP5F1B, AXL, CD8A, CLDN10, COP1, CTNNB1, DACT1, DLC1, DNMT3A, EIF4A1, EPB42, ERBB2, EXOSC3, FGF12, FRMD4A, GJA1, ICAM4, INPP5K, KCNN4, LIPC, MAPRE1, NEDD8, OR5T1, PIGR, POFUT1, POLR2H, PPAT, PPIL1, REEP2, SACM1L, STMN1, SYT10, TSC1, TXNL4B, ZBTB16

Column: NIHMS1554664-supplement-Sup_DataSet_5.xlsx-GO_ASD-Unnamed_110
Caption: top of the list by performing an incremental enrichment analysis (Methods, see Supplementary Data 4–**5**)  Supplementary Data 5 Gene ontologies of brain disorder risk genes based on cMAGMA
Genes (39): ABAT, ADGRB1, ADRM1, APC, ARL14EP, AVPR1A, AXL, BAG5, BCL2L11, CHMP4B, CPEB3, DDX6, EQTN, FZD6, GNAI2, HFM1, HTR3A, ICAM5, INO80, KIF14, MIB1, MRPL51, MYADM, MYF6, P2RY1, PTPRA, SCYL1, SLC26A6, SNAP25, SNX6, SPRY1, SPTBN1, STAT3, TGFA, TGS1, THY1, TMF1, TUBB4A, TXNL4A

Column: NIHMS1554664-supplement-Sup_DataSet_5.xlsx-GO_ASD-Unnamed_111
Caption: top of the list by performing an incremental enrichment analysis (Methods, see Supplementary Data 4–**5**)  Supplementary Data 5 Gene ontologies of brain disorder risk genes based on cMAGMA
Genes (39): ACSM1, ADORA1, ANXA1, CACNG2, CAMSAP2, CDKN1C, COX6A1, CTHRC1, DBR1, E2F8, ENPP3, EPHA2, EPHB3, EXOC3, FN1, GLI1, HHIP, LPIN3, MASTL, MTPAP, MYF5, NKD2, OR56A4, PDGFD, PRKCB, PTPRK, RBBP8, SACK1D, SF3B4, SHISA9, SMARCAD1, STAT3, TACR1, TACR3, TGFB1, TOMM70, TRAF3, YWHAQ, ZC3HAV1

Column: NIHMS1554664-supplement-Sup_DataSet_5.xlsx-GO_ASD-Unnamed_112
Caption: top of the list by performing an incremental enrichment analysis (Methods, see Supplementary Data 4–**5**)  Supplementary Data 5 Gene ontologies of brain disorder risk genes based on cMAGMA
Genes (37): ABL2, ANXA2, APOE, ATP1A3, ATP5MC3, BTBD9, CCDC88A, CDK4, CDKN2D, DAB2, EFNA5, ERCC3, FGF9, GPX4, HNRNPD, IL1R2, INPP5D, JMJD1C, MAP1A, MS4A1, OTX2, PARP11, PLK2, PPP1R3D, PRMT8, PSME3, PTEN, RBBP8, RPL28, RPS15A, SGIP1, SMAD3, SNRPG, SOHLH2, SPRY1, TSC1, YKT6

Column: NIHMS1554664-supplement-Sup_DataSet_5.xlsx-GO_ASD-Unnamed_113
Caption: top of the list by performing an incremental enrichment analysis (Methods, see Supplementary Data 4–**5**)  Supplementary Data 5 Gene ontologies of brain disorder risk genes based on cMAGMA
Genes (39): ACRBP, AGPAT5, AHSP, AXIN1, CAMLG, CEP57, CLDN5, CNTN2, DHX57, DNAL1, DQX1, DYRK3, EIF4H, FGF9, FIBP, GOLGA2, GRIN2B, GSTM4, KCNA5, MLLT1, MRPL18, NRG1, PLEK, PRL, PTK2B, PTPRS, RET, RNF217, RPL19, SCN2A, SLITRK6, STIM1, THADA, THY1, TIMELESS, TIMM10, TPTE2, USP29, ZCRB1

Column: NIHMS1554664-supplement-Sup_DataSet_5.xlsx-GO_ASD-Unnamed_114
Caption: top of the list by performing an incremental enrichment analysis (Methods, see Supplementary Data 4–**5**)  Supplementary Data 5 Gene ontologies of brain disorder risk genes based on cMAGMA
Genes (38): ALMS1, ARNT2, C1QTNF1, CACNG7, CASC3, CCN3, CEND1, CEP85, CRIPT, CWC15, ECM2, EFNA3, GNA12, GPER1, GPRC5B, HELQ, KATNAL1, KIT, KLF13, LATS1, MRPL2, MTERF3, MYH8, NMT1, PGM5, PLA2G4F, PRKD1, PRRT2, ROBO2, SCAF11, SLC26A8, SPINT1, SPRED1, SUMO1, TEX14, TPD52L1, TRIM21, TSC2

Column: NIHMS1554664-supplement-Sup_DataSet_5.xlsx-GO_ASD-Unnamed_115
Caption: top of the list by performing an incremental enrichment analysis (Methods, see Supplementary Data 4–**5**)  Supplementary Data 5 Gene ontologies of brain disorder risk genes based on cMAGMA
Genes (38): CACNB3, CAPZA1, CD34, CENPT, COX7A2, CUL5, ENAH, EPHA5, FASN, FCER1G, FLRT2, FOXF1, FRS2, GMFG, GREM1, IMPA1, KAT5, KCNN1, KIF18A, KPNB1, NCAPH, PDLIM1, PPARD, PPP2R2B, PSME3, RAD54L2, RNF8, ROBO1, RTP4, SEPTIN9, SLITRK6, SNRPF, SRP19, STXBP3, TJAP1, TLK2, USPL1, ZNF16

Column: NIHMS1554664-supplement-Sup_DataSet_5.xlsx-GO_ASD-Unnamed_116
Caption: top of the list by performing an incremental enrichment analysis (Methods, see Supplementary Data 4–**5**)  Supplementary Data 5 Gene ontologies of brain disorder risk genes based on cMAGMA
Genes (38): A2M, ALCAM, ARHGEF2, CCNA1, CCR6, CDKN2A, CRTC1, CXADR, CXCL12, DUSP26, EGFR, ELOVL6, ESRRA, FAM110C, GALK1, HK1, HNRNPU, IFT81, KHDRBS2, LATS1, MAP4K2, NNT, PARD6A, PARK7, PIK3CD, POLR2G, PRKN, RNF2, RPA1, RPL35, SACK1B, SCUBE1, SLC39A5, SLIT1, SPINT2, TRPC6, WRN, XYLT1

Column: NIHMS1554664-supplement-Sup_DataSet_5.xlsx-GO_ASD-Unnamed_117
Caption: top of the list by performing an incremental enrichment analysis (Methods, see Supplementary Data 4–**5**)  Supplementary Data 5 Gene ontologies of brain disorder risk genes based on cMAGMA
Genes (37): ACE, ADAM9, ALAD, ANKRD17, B9D2, BPGM, CTNNB1, DDB2, DDX21, ENO3, EPHA1, FMNL1, HPN, KIF18A, LPAR3, MBNL2, MMP14, MRPS30, OR13F1, PACRG, PFN1, PINK1, PLA2G1B, PTPN22, RAP1A, RBPJ, RGS4, RPGRIP1L, RPS6, SH3BP5, SHISA7, SIM1, SREK1, STAT5B, THBD, TRIM29, UBE2I

Column: NIHMS1554664-supplement-Sup_DataSet_5.xlsx-GO_ASD-Unnamed_118
Caption: top of the list by performing an incremental enrichment analysis (Methods, see Supplementary Data 4–**5**)  Supplementary Data 5 Gene ontologies of brain disorder risk genes based on cMAGMA
Genes (38): ACSM6, AGRN, APC, ARF4, CCP110, DDX19B, DDX5, ERLIN2, GDNF, GP5, GSK3A, HNRNPH1, KIF13A, LEP, LPIN1, LRRC4B, LRRC59, MCM7, MRPS27, NEK2, NOVA1, PAEP, PCNA, PPARA, QKI, RDX, RGS2, RNF144A, SNCG, SP3, TJP1, TNFAIP2, TNFRSF13C, TNIP2, TOMM40L, VAPB, VEGFA, ZYX

Column: NIHMS1554664-supplement-Sup_DataSet_5.xlsx-GO_ASD-Unnamed_119
Caption: top of the list by performing an incremental enrichment analysis (Methods, see Supplementary Data 4–**5**)  Supplementary Data 5 Gene ontologies of brain disorder risk genes based on cMAGMA
Genes (38): ABCG1, ACP2, AFAP1L2, ALDOC, CALR, CCAR2, CXCL8, DAB2, DAG1, DHX38, FZD3, FZD9, GRIK5, GRM5, HK2, LMNB1, LPL, NASP, NAV2, NTRK2, OTOG, PCLO, PLPP3, PRM2, PROX1, RAB11A, RGS4, SDCBP, SEMA4C, STAT5B, TBCC, TBP, TBX18, TMOD3, USP30, VPS25, YWHAE, ZFPM1

Column: NIHMS1554664-supplement-Sup_DataSet_5.xlsx-GO_ASD-Unnamed_120
Caption: top of the list by performing an incremental enrichment analysis (Methods, see Supplementary Data 4–**5**)  Supplementary Data 5 Gene ontologies of brain disorder risk genes based on cMAGMA
Genes (38): ACSF3, ADAR, ATOH8, CCNA1, COBL, CRIM1, DDX19A, EYA1, F2, GBP1, HAND1, HAP1, HNRNPF, INHBA, IRS1, ITGB2, KIF25, LONRF1, LRRK2, NEXN, NF2, NLRX1, NME5, NT5E, OIP5, PAX5, PPP1R1B, PPP3CA, PTPN2, RPL34, RPLP1, SH3TC2, STAG1, TH, TIMMDC1, TXNL4B, USP15, VTN

Column: NIHMS1554664-supplement-Sup_DataSet_5.xlsx-GO_ASD-Unnamed_121
Caption: top of the list by performing an incremental enrichment analysis (Methods, see Supplementary Data 4–**5**)  Supplementary Data 5 Gene ontologies of brain disorder risk genes based on cMAGMA
Genes (37): AADAT, ALOXE3, APOA1, BCL6, CADM3, CHD3, CNTNAP2, CSPP1, CXCR5, FER, HDAC2, IL12B, INSC, MDM2, MEN1, MYH2, NBN, NRIP1, NTPCR, P4HTM, PODNL1, PTK2, RAD51B, RELN, RGS14, RPL34, RPS24, SHCBP1, SLC25A36, SLC25A44, TAF1L, TCHP, TXNL4A, U2AF1L4, USP25, YKT6, ZEB2

Column: NIHMS1554664-supplement-Sup_DataSet_5.xlsx-GO_ASD-Unnamed_122
Caption: top of the list by performing an incremental enrichment analysis (Methods, see Supplementary Data 4–**5**)  Supplementary Data 5 Gene ontologies of brain disorder risk genes based on cMAGMA
Genes (38): ALOX12B, ANXA2, APTX, CADM2, CAMSAP2, CCNB1, CHD7, CHRNB2, CNR1, CTCFL, DMBX1, EML2, ERCC2, FIBP, FRMD6, GATA2, GRM7, HSPA8, IL1RAP, LIMS1, LUZP1, MERTK, MRPL3, NRG4, PEX5, PPARG, PPARGC1A, PPP2CA, PRCC, S100A11, SFRP1, SH3GL2, SH3RF2, SPATA18, SRSF2, SSTR2, USP37, USP4

Column: NIHMS1554664-supplement-Sup_DataSet_5.xlsx-GO_ASD-Unnamed_123
Caption: top of the list by performing an incremental enrichment analysis (Methods, see Supplementary Data 4–**5**)  Supplementary Data 5 Gene ontologies of brain disorder risk genes based on cMAGMA
Genes (38): ALOX15B, ANKZF1, AURKC, CCN2, CCR5, CDC73, CLASP2, CTDSPL2, DRC9, DVL1, EHD1, FGFBP3, GAS6, GIGYF2, GPD2, GRAP, INPP5K, IQGAP1, IRX1, KLC1, KLHL40, LSM1, MACROH2A1, MAP3K2, MYO6, OXTR, SF3B4, SIPA1L1, SLFN11, SNRNP25, SOCS5, SRP14, STK3, TCP11, USP44, VAMP8, ZFPM1, ZPR1

Column: NIHMS1554664-supplement-Sup_DataSet_5.xlsx-GO_ASD-Unnamed_124
Caption: top of the list by performing an incremental enrichment analysis (Methods, see Supplementary Data 4–**5**)  Supplementary Data 5 Gene ontologies of brain disorder risk genes based on cMAGMA
Genes (38): ABITRAM, ACTL6A, ANXA1, ARC, BMPR1A, CASQ2, CCAR2, CCNE1, CHD2, CHRM2, CRISP1, DNM3, EPHB1, ERCC2, GPS2, H3C13, HAP1, HCLS1, HSPA8, IRX2, MAGOH, MARVELD3, MORC1, MPV17, NQO1, NRXN2, NTF4, POLR2L, PPM1B, PRKAG1, RPL9, RPS2, SLC25A46, SMAD1, SMC4, SNRPG, TUBGCP3, VCAM1

Column: NIHMS1554664-supplement-Sup_DataSet_5.xlsx-GO_ASD-Unnamed_125
Caption: top of the list by performing an incremental enrichment analysis (Methods, see Supplementary Data 4–**5**)  Supplementary Data 5 Gene ontologies of brain disorder risk genes based on cMAGMA
Genes (37): ACSL6, ACSM5, ACTA2, ACTG1, ANXA5, BTC, CDH2, CLDN5, CXCR2, DCPS, DCTN1, DDX6, DQX1, DUSP5, EPHB2, EREG, FAM20C, FXR1, GPI, KCNJ3, NDUFS7, NPC1, NTRK1, NUMBL, ORC3, PENK, PKD2, ROPN1B, RPS7, SBDS, SKAP1, TANK, TDRD12, TTN, UBQLN4, VPS4B, ZNF326

Column: NIHMS1554664-supplement-Sup_DataSet_5.xlsx-GO_ASD-Unnamed_126
Caption: top of the list by performing an incremental enrichment analysis (Methods, see Supplementary Data 4–**5**)  Supplementary Data 5 Gene ontologies of brain disorder risk genes based on cMAGMA
Genes (37): ACSM2A, ADRA2C, ANTXR2, ARC, BBS2, CBL, CDK4, CFL1, CNTN2, CWC22, DDX23, DDX6, DUSP26, FGF23, FSD1, GRB2, ITGA2, MACF1, MRPL19, PITX3, POLR2D, PPA2, PSMC2, PTPN2, QARS1, ROPN1B, RPS17, RUVBL2, SLA, STAM, STIMATE, TGFB1, TGFB3, TP53, VDAC2, WDR48, WTIP

Column: NIHMS1554664-supplement-Sup_DataSet_5.xlsx-GO_ASD-Unnamed_127
Caption: top of the list by performing an incremental enrichment analysis (Methods, see Supplementary Data 4–**5**)  Supplementary Data 5 Gene ontologies of brain disorder risk genes based on cMAGMA
Genes (37): ACVR1B, ADRA2C, ARHGEF15, CD302, CHMP6, CNKSR1, DHX36, DNAH1, FGF18, FIP1L1, FOXP1, FZR1, HCAR2, INSIG1, ITGB1BP1, LSM6, MAGOHB, MEGF8, MEN1, MOAP1, NBEA, NECTIN1, NEURL1, PIWIL1, PMAIP1, PPP3CA, PROS1, PTPN11, RARG, RHOQ, TGFBR2, TOR1A, TUBGCP6, UBXN1, UNC50, YWHAZ, ZNF703

Column: NIHMS1554664-supplement-Sup_DataSet_5.xlsx-GO_ASD-Unnamed_128
Caption: top of the list by performing an incremental enrichment analysis (Methods, see Supplementary Data 4–**5**)  Supplementary Data 5 Gene ontologies of brain disorder risk genes based on cMAGMA
Genes (37): BMP4, CD53, CD81, CENPA, CTLA4, DCTN1, EFHD1, EGR3, ELL, ERBB2, GRB2, HACD4, HNRNPK, HSF1, MAFF, MDM2, METTL14, MICAL3, MYO1B, NRG1, OAS2, PCDH9, PCSK4, PDE4B, PTPN22, PTPRQ, PYHIN1, RHOD, RPL28, RUVBL1, SLU7, SPATA19, TCAP, TEK, TGFB1, USP20, VPS4B

Column: NIHMS1554664-supplement-Sup_DataSet_5.xlsx-GO_ASD-Unnamed_129
Caption: top of the list by performing an incremental enrichment analysis (Methods, see Supplementary Data 4–**5**)  Supplementary Data 5 Gene ontologies of brain disorder risk genes based on cMAGMA
Genes (37): AKR1C3, APC, ASIC2, BABAM1, CHD9, CKS1B, CNOT2, COLQ, COQ10B, CRHR1, CYB5A, DUSP6, ERBB4, ETV2, GCA, GLMN, HNRNPK, ICOS, KDM3A, KIT, MAPT, MYO5C, MYZAP, NECTIN4, NR2F2, NRXN1, PANK2, PPIB, PRKG1, PSMB7, RYBP, SORBS3, TIMM29, USP37, VWF, ZFP36L1, ZMAT2

Column: NIHMS1554664-supplement-Sup_DataSet_5.xlsx-GO_ASD-Unnamed_130
Caption: top of the list by performing an incremental enrichment analysis (Methods, see Supplementary Data 4–**5**)  Supplementary Data 5 Gene ontologies of brain disorder risk genes based on cMAGMA
Genes (36): CD200R1, CDC37, CGN, CHD5, DDX10, DYRK1A, ENY2, ETV5, FKBP8, GAPDH, GPNMB, IFNA10, IKZF1, KIF18A, KRT18, MAP3K11, MFF, MKKS, MTMR6, MYC, MYO5A, PDIA3, POLE4, POLR2K, PPP1R9B, PRPF18, PTCH1, PTPN11, RNF180, RPS11, RTN4RL2, SHISA2, SLC25A12, TAOK3, TRAF6, TTBK2

Column: NIHMS1554664-supplement-Sup_DataSet_5.xlsx-GO_ASD-Unnamed_131
Caption: top of the list by performing an incremental enrichment analysis (Methods, see Supplementary Data 4–**5**)  Supplementary Data 5 Gene ontologies of brain disorder risk genes based on cMAGMA
Genes (36): API5, BLOC1S2, CCR1, CDK4, CELF1, COX7A2L, CPE, CPT1C, CTNNB1, DDX60L, ELOVL2, GPSM2, IL33, INO80, IRX3, ISG15, KCNJ11, KLF4, LIG1, NRG2, POLR2A, PTK2B, PTPN6, RAB13, RGS2, RPL13A, SHANK3, SHH, SOCS4, SOS1, SSH2, TBC1D20, TMPRSS6, TPI1, WNT2, ZBTB4

Column: NIHMS1554664-supplement-Sup_DataSet_5.xlsx-GO_ASD-Unnamed_132
Caption: top of the list by performing an incremental enrichment analysis (Methods, see Supplementary Data 4–**5**)  Supplementary Data 5 Gene ontologies of brain disorder risk genes based on cMAGMA
Genes (36): ADAM9, ALX1, ATF2, CDC42BPA, CDK6, CIT, CTBP2, CWC15, EMCN, ENO2, ERCC6L2, FES, FGF17, G6PC3, GRM7, HMGB1, HOXA1, HSPA2, KIF1C, LRIT3, LRRC24, LYPLA1, MRPL37, MYC, NCOR2, PLSCR1, PPP1R1A, RAPGEF2, RIPK1, RPL11, SNRPD1, STK38, TECRL, TSNAX, UBB, VCP

Column: NIHMS1554664-supplement-Sup_DataSet_5.xlsx-GO_ASD-Unnamed_133
Caption: top of the list by performing an incremental enrichment analysis (Methods, see Supplementary Data 4–**5**)  Supplementary Data 5 Gene ontologies of brain disorder risk genes based on cMAGMA
Genes (36): ANXA5, APOBEC1, CCDC136, CCN6, CRY2, DDX28, DNAJB6, EPAS1, EPGN, FGFR4, FZD2, HACD2, IFNA2, IMPA2, INS, KIF1A, MAP2K1, MB, MFN1, NCKAP1L, NF1, NOG, NPHP1, PARK7, PKIB, PPARGC1A, PSMC3, PTN, RPS8, SAP18, SF1, STAMBPL1, STK11, STRN3, TMEM14B, TRAF6

Column: NIHMS1554664-supplement-Sup_DataSet_5.xlsx-GO_ASD-Unnamed_134
Caption: top of the list by performing an incremental enrichment analysis (Methods, see Supplementary Data 4–**5**)  Supplementary Data 5 Gene ontologies of brain disorder risk genes based on cMAGMA
Genes (36): ATP1B1, ATP5PB, BARD1, BCL2L1, BTRC, CCR2, CDC40, CLINT1, CRYAB, GRIN2B, HGS, HOXA3, ITGA2, JAK1, LDB1, LIMS1, LRP1, LTC4S, MAP1S, MAPK14, MEF2D, NECTIN2, NT5C3B, PKP4, PRTN3, RDX, RUVBL2, SCRIB, SRSF12, STMN3, TBX1, TOM1L2, UGT1A1, USP44, WASL, ZNF541

Column: NIHMS1554664-supplement-Sup_DataSet_5.xlsx-GO_ASD-Unnamed_135
Caption: top of the list by performing an incremental enrichment analysis (Methods, see Supplementary Data 4–**5**)  Supplementary Data 5 Gene ontologies of brain disorder risk genes based on cMAGMA
Genes (35): ACSM4, BAG5, BCL2, CAMSAP1, CNOT6L, CTNND1, CTNND2, DDR2, DDX41, DYRK1A, FLRT2, GADD45A, GH1, GHSR, GOLPH3L, GRB2, HDAC2, IL31RA, L3MBTL3, LFNG, LZTS2, PDE6G, PLA2G4A, PLPP2, RBM24, SCN1A, SETD2, SNRNP48, SPRY2, STIL, THBS4, TNP1, TOP2A, USP8, ZPR1

Column: NIHMS1554664-supplement-Sup_DataSet_5.xlsx-GO_ASD-Unnamed_136
Caption: top of the list by performing an incremental enrichment analysis (Methods, see Supplementary Data 4–**5**)  Supplementary Data 5 Gene ontologies of brain disorder risk genes based on cMAGMA
Genes (34): ABCA1, ACP4, ALCAM, ARAP1, ARIH1, CHAD, CNR1, COPS4, DDX19A, EP400, FADS3, FGF1, FGF8, HOXA5, INHBA, LIMD1, MACO1, MAFB, MRPS15, MTX1, NPM1, P2RX3, PKDCC, PPP3CA, PREX1, RARA, RGMA, RPS12, SON, SRC, TFAP2E, TP53BP2, TUBGCP2, ZFP36L1

Column: NIHMS1554664-supplement-Sup_DataSet_5.xlsx-GO_ASD-Unnamed_137
Caption: top of the list by performing an incremental enrichment analysis (Methods, see Supplementary Data 4–**5**)  Supplementary Data 5 Gene ontologies of brain disorder risk genes based on cMAGMA
Genes (34): ANK2, APOC2, CALCA, CELF3, CLIP1, DAB2IP, DDX51, FGF3, FSHB, HBS1L, HOXA6, KIF25, LYN, NOG, PHB2, PLK1, PTPRF, RARS1, RB1, RNF41, RRAGC, RYK, SDHB, SERPINA1, SLC30A10, SMAGP, SMC3, SNAP47, SPACA1, TMC1, TOMM20, TWIST1, USP39, WDR20

Column: NIHMS1554664-supplement-Sup_DataSet_5.xlsx-GO_ASD-Unnamed_138
Caption: top of the list by performing an incremental enrichment analysis (Methods, see Supplementary Data 4–**5**)  Supplementary Data 5 Gene ontologies of brain disorder risk genes based on cMAGMA
Genes (33): CCNI, CCNY, CDH2, CNP, CNTF, COBL, CPSF4, CUL4A, DBN1, DR1, FANCM, FIGNL1, FOLR2, GAS6, GTF2F2, HNRNPH1, IFNA1, KIF3A, MAP1A, MIF, MVB12B, NDUFB3, PIK3R1, PITPNM1, PRKCD, PRUNE1, PTCH1, QKI, SORL1, SRGN, SRP9, USP3, VASP

Column: NIHMS1554664-supplement-Sup_DataSet_5.xlsx-GO_ASD-Unnamed_139
Caption: top of the list by performing an incremental enrichment analysis (Methods, see Supplementary Data 4–**5**)  Supplementary Data 5 Gene ontologies of brain disorder risk genes based on cMAGMA
Genes (33): ACVR1C, B2M, CELF5, CHEK2, CHRNB4, COPS3, DUSP10, DUSP5, EIF6, GTF2F2, HNRNPF, MAFK, MAGOHB, MAP1B, MKKS, MLXIP, MST1R, MTDH, NDUFA8, PBK, PDE10A, PLOD3, PLXNB2, PML, PRMT7, RPL24, RPS27A, RPS9, SULF2, TWF2, UBE2B, UBE2S, ZGPAT

Column: NIHMS1554664-supplement-Sup_DataSet_5.xlsx-GO_ASD-Unnamed_140
Caption: top of the list by performing an incremental enrichment analysis (Methods, see Supplementary Data 4–**5**)  Supplementary Data 5 Gene ontologies of brain disorder risk genes based on cMAGMA
Genes (32): ACP1, ADAM23, ANPEP, ARRB2, ATF6, COQ6, CYP1A1, DECR2, DNPH1, DSTN, FRMD5, GIT1, GOLGA4, HES5, HNRNPA3, IL3, INHA, KCNA1, MEOX2, MSTN, PAPSS2, PARD3, RAD23B, RNF17, SCN5A, SPRED2, SRC, SYT11, TOMM5, U2AF1L4, UBE2V2, XRCC6

Column: NIHMS1554664-supplement-Sup_DataSet_5.xlsx-GO_ASD-Unnamed_141
Caption: top of the list by performing an incremental enrichment analysis (Methods, see Supplementary Data 4–**5**)  Supplementary Data 5 Gene ontologies of brain disorder risk genes based on cMAGMA
Genes (30): ADD3, BNIP3, CCNA1, CEP290, CSF2, EFNA1, GNB2, GNB3, H3C14, ID1, ITGB6, MLH3, MTUS2, NUDT12, NUP62, PLA2G6, PLRG1, PTPN7, RAD54B, RARRES2, RGS3, RPL32, SCNN1G, SEMG1, SEPTIN4, SLC25A2, SRSF2, TP53, TRIM71, TTR

Column: NIHMS1554664-supplement-Sup_DataSet_5.xlsx-GO_ASD-Unnamed_142
Caption: top of the list by performing an incremental enrichment analysis (Methods, see Supplementary Data 4–**5**)  Supplementary Data 5 Gene ontologies of brain disorder risk genes based on cMAGMA
Genes (31): ATG3, BLM, BOK, CA4, CEP250, CRIPTO, DUSP11, DUSP6, ENO2, FOXK2, GLI3, H3C15, ITGA1, ITGA4, LIN7C, MELK, MRPS14, MYH8, NUP153, PDE8B, PPIH, PRKN, PTK2, RAB3GAP2, RECQL5, RPTOR, RXFP2, SNRNP25, SYNPO2, TGM2, TTLL5

Column: NIHMS1554664-supplement-Sup_DataSet_5.xlsx-GO_ASD-Unnamed_143
Caption: top of the list by performing an incremental enrichment analysis (Methods, see Supplementary Data 4–**5**)  Supplementary Data 5 Gene ontologies of brain disorder risk genes based on cMAGMA
Genes (29): BRD4, CNOT12, CNOT6, DDX23, DDX42, DNAJC15, HBG1, INKA1, LHX2, MAGOH, MTX3, MYH10, OPRL1, OPRM1, PHACTR4, PHOSPHO2, PTPA, RET, RND1, RPS3A, SLC22A11, SLIRP, SMAD4, SPTBN1, TARBP2, TEX15, UNC119, WNT10B, XRCC3

Column: NIHMS1554664-supplement-Sup_DataSet_5.xlsx-GO_ASD-Unnamed_144
Caption: top of the list by performing an incremental enrichment analysis (Methods, see Supplementary Data 4–**5**)  Supplementary Data 5 Gene ontologies of brain disorder risk genes based on cMAGMA
Genes (29): AKT1, ALG2, CATSPERB, CCR7, CFL1, CTDSPL, CWC22, DNMT3A, DROSHA, HELZ, IFNA7, IL1B, NCAPG, NRG3, PACRG, PSMB6, PTPRJ, RB1, RPL37, RTN4, SART1, SCNN1B, SHANK3, TGFBR1, TMPO, TPT1, UBB, ULK1, WEE1

Column: NIHMS1554664-supplement-Sup_DataSet_5.xlsx-GO_ASD-Unnamed_145
Caption: top of the list by performing an incremental enrichment analysis (Methods, see Supplementary Data 4–**5**)  Supplementary Data 5 Gene ontologies of brain disorder risk genes based on cMAGMA
Genes (28): ADAM9, AXL, C5, CARM1, CCNB1, DAG1, DDX41, EGFR, ERCC6, ESAM, FN1, HBD, IRS2, LONRF2, MIEF2, MRPS2, MYH11, PDE10A, PGF, POLR2H, PPP2CA, PSMA5, PTPRG, SOHLH2, VIL1, WARS1, WNK4, ZBTB16

Column: NIHMS1554664-supplement-Sup_DataSet_5.xlsx-GO_ASD-Unnamed_146
Caption: top of the list by performing an incremental enrichment analysis (Methods, see Supplementary Data 4–**5**)  Supplementary Data 5 Gene ontologies of brain disorder risk genes based on cMAGMA
Genes (28): AKAP9, ARL8B, BEST3, CBX3, CCND1, CTDSP1, ENOPH1, GHR, GOLGA7, IFNA14, IGF1R, IL7R, KDM4C, KPNA1, LSM6, MAP2K1, MAPT, MPP7, PAIP2, PLD6, RNF139, RPL4, RTEL1, SF3A3, SPIRE1, STAT1, TGFB3, USP21

Column: NIHMS1554664-supplement-Sup_DataSet_5.xlsx-GO_ASD-Unnamed_147
Caption: top of the list by performing an incremental enrichment analysis (Methods, see Supplementary Data 4–**5**)  Supplementary Data 5 Gene ontologies of brain disorder risk genes based on cMAGMA
Genes (27): ALKAL2, ANAPC15, APBA1, CNOT9, DES, DPYSL3, GNAI1, IFNA13, ITGB1, MIGA1, MINDY1, PCSK9, PDPK1, PIWIL4, PNKD, PSPH, PSRC1, ROR2, RPL7, SLC25A51, SNRNP35, SOCS5, SUPT7L, TEX14, TXNDC9, USP49, XRN1

Column: NIHMS1554664-supplement-Sup_DataSet_5.xlsx-GO_ASD-Unnamed_148
Caption: top of the list by performing an incremental enrichment analysis (Methods, see Supplementary Data 4–**5**)  Supplementary Data 5 Gene ontologies of brain disorder risk genes based on cMAGMA
Genes (27): ADGRL3, AGO4, ALKAL1, CADM2, CDC42EP1, CTDSPL, CXCL10, HDLBP, HNRNPK, HOOK1, IFNA17, KIF18A, LIF, MDK, PFKFB4, PLPP5, PRPF39, PTEN, PTK2, RPS27A, SLC25A16, STING1, STOM, TAF12, TP53, UNC5A, ZFAND5

Column: NIHMS1554664-supplement-Sup_DataSet_5.xlsx-GO_ASD-Unnamed_149
Caption: top of the list by performing an incremental enrichment analysis (Methods, see Supplementary Data 4–**5**)  Supplementary Data 5 Gene ontologies of brain disorder risk genes based on cMAGMA
Genes (27): APC, ASXL2, BAIAP2L2, CCNA2, CSRP2, DLG5, DVL1, FGF6, HOOK1, IFNA4, KHDRBS1, NDUFAF4, NRG4, P2RY12, PARK7, PLPPR1, PRPF18, RBP1, RNPC3, RPL24, RPL7A, RPS7, RPTOR, SERGEF, SNN, SOHLH2, SRC

Column: NIHMS1554664-supplement-Sup_DataSet_5.xlsx-GO_ASD-Unnamed_150
Caption: top of the list by performing an incremental enrichment analysis (Methods, see Supplementary Data 4–**5**)  Supplementary Data 5 Gene ontologies of brain disorder risk genes based on cMAGMA
Genes (27): AGTPBP1, AKT1, ALK, ANTXR1, ATP5F1E, BRI3BP, CAPZA1, COPS7B, GATA3, GHSR, HBB, INPP5E, METTL3, MYH6, NCBP2, NFYB, PARD3, RHBDF2, SF3B3, SKP2, TIMELESS, TMOD2, TUT4, TWF1, USP19, XRN1, YES1

Column: NIHMS1554664-supplement-Sup_DataSet_5.xlsx-GO_ASD-Unnamed_151
Caption: top of the list by performing an incremental enrichment analysis (Methods, see Supplementary Data 4–**5**)  Supplementary Data 5 Gene ontologies of brain disorder risk genes based on cMAGMA
Genes (27): ACVR2A, ADRA1A, AKAP6, APOC1, BMPR1A, CAMK2G, CBLC, CCNA2, CDCA3, COMMD1, CPSF2, CTNND1, DZIP1, EIF4G1, GNAT1, INSR, LGALS8, LYN, MTARC1, NLGN1, PLK2, PRPF40A, RAB11FIP5, RPLP2, RPS3, SIRT5, TTBK2

Column: NIHMS1554664-supplement-Sup_DataSet_5.xlsx-GO_ASD-Unnamed_152
Caption: top of the list by performing an incremental enrichment analysis (Methods, see Supplementary Data 4–**5**)  Supplementary Data 5 Gene ontologies of brain disorder risk genes based on cMAGMA
Genes (26): ACP4, ARPC1B, BRIP1, CD46, CEP350, EPO, FAU, FGF8, FRMD4A, FZD2, GNAI2, GPAT2, MAP3K11, MRS2, MUC17, MYOG, NUDT21, PAEP, PDE1A, PRIM2, PTPRJ, RAB35, RYR2, TRIB1, USP53, ZNF830

Column: NIHMS1554664-supplement-Sup_DataSet_5.xlsx-GO_ASD-Unnamed_153
Caption: top of the list by performing an incremental enrichment analysis (Methods, see Supplementary Data 4–**5**)  Supplementary Data 5 Gene ontologies of brain disorder risk genes based on cMAGMA
Genes (26): ALCAM, CAMSAP1, DUSP15, EGFR, GOT2, INHBA, KLHL24, LILRB2, LIME1, MTOR, NEDD9, NPM1, ODF2, PEAK1, PPP1CC, PRDX1, PRM2, PTPRK, RPL11, RPS15, SKP2, SMARCC1, SNRPD1, SUFU, TAOK2, TTLL4

Column: NIHMS1554664-supplement-Sup_DataSet_5.xlsx-GO_ASD-Unnamed_154
Caption: top of the list by performing an incremental enrichment analysis (Methods, see Supplementary Data 4–**5**)  Supplementary Data 5 Gene ontologies of brain disorder risk genes based on cMAGMA
Genes (26): ACADL, ADGRB1, CD14, CEP85, DCTN1, DKK1, DMAC2L, DUSP10, FBXO5, MEPCE, MYO1G, NR1H2, PANX3, PDE2A, PLK3, PPP4C, PRDX6, RILPL2, SCAF8, SEPTIN7, SF1, SLC2A8, STAT5B, TANC1, TNIP1, TWIST1

Column: NIHMS1554664-supplement-Sup_DataSet_5.xlsx-GO_ASD-Unnamed_155
Caption: top of the list by performing an incremental enrichment analysis (Methods, see Supplementary Data 4–**5**)  Supplementary Data 5 Gene ontologies of brain disorder risk genes based on cMAGMA
Genes (26): ANK3, BHLHE41, BRSK2, CDC40, CDK5RAP2, CDKN2B, CEP43, DMRT1, ESYT2, GMFG, HERPUD2, ITGA4, LRRK2, LRTM1, MINDY3, NDFIP1, PGM5, PKHD1, PPIL3, PRKAG3, PTPRO, RNF8, SLC25A35, SYNM, TNK1, ZMIZ1

Column: NIHMS1554664-supplement-Sup_DataSet_5.xlsx-GO_ASD-Unnamed_156
Caption: top of the list by performing an incremental enrichment analysis (Methods, see Supplementary Data 4–**5**)  Supplementary Data 5 Gene ontologies of brain disorder risk genes based on cMAGMA
Genes (25): ANXA2, ARRB1, ATF1, BTC, CCN2, CCND3, CDKN2A, CLIP1, CXADR, GIMAP5, GLMN, HOXB6, INPP1, KIF12, KYNU, MAP1B, MRPS7, PDE1A, RUBCN, S1PR1, SNRNP48, SRP19, TCL1B, USP12, WIPF3

Column: NIHMS1554664-supplement-Sup_DataSet_5.xlsx-GO_ASD-Unnamed_157
Caption: top of the list by performing an incremental enrichment analysis (Methods, see Supplementary Data 4–**5**)  Supplementary Data 5 Gene ontologies of brain disorder risk genes based on cMAGMA
Genes (25): BCL2L11, FBXW8, FLCN, GK2, HIP1R, INO80C, INSR, KNL1, NDUFS7, NR4A1, PFN1, POLE3, PPL, PTPN14, RPL22, RPS17, SELENOS, SFRP2, SLC25A19, SPAG8, TAF1L, USP39, VDAC1, VEGFA, YES1

Column: NIHMS1554664-supplement-Sup_DataSet_5.xlsx-GO_ASD-Unnamed_158
Caption: top of the list by performing an incremental enrichment analysis (Methods, see Supplementary Data 4–**5**)  Supplementary Data 5 Gene ontologies of brain disorder risk genes based on cMAGMA
Genes (25): ACTG1, ARIH2, B9D1, CD2BP2, CLDN17, CLK2, FGB, G6PC2, IFT81, IKZF4, KIF13A, KIF20A, KMO, LAT, LATS1, LGALS3, NACC2, NIPSNAP2, OTULIN, PAQR5, RABGEF1, RTN4, SLC25A23, TJP2, TOMM7

Column: NIHMS1554664-supplement-Sup_DataSet_5.xlsx-GO_ASD-Unnamed_159
Caption: top of the list by performing an incremental enrichment analysis (Methods, see Supplementary Data 4–**5**)  Supplementary Data 5 Gene ontologies of brain disorder risk genes based on cMAGMA
Genes (25): BRDT, CAMK2G, DNAI2, EFNA5, EPHA1, GBA1, GOLGA7B, GRB2, INHA, ITGB1BP1, KAT2A, MRPS26, MYO7A, PPFIA1, PPP1R8, PRKAA1, PTPRK, RNF114, SNUPN, TACR1, THBS4, TIAM1, TOMM20L, TWF2, UCHL1

Column: NIHMS1554664-supplement-Sup_DataSet_5.xlsx-GO_ASD-Unnamed_160
Caption: top of the list by performing an incremental enrichment analysis (Methods, see Supplementary Data 4–**5**)  Supplementary Data 5 Gene ontologies of brain disorder risk genes based on cMAGMA
Genes (24): ACSL5, ARFIP2, CCNG1, CCT4, CNOT12, COL1A1, CTNNAL1, ERBB4, INPP5K, LHCGR, NCOA3, NUMA1, PCDH1, PPIH, PRND, PSMA8, PTPRR, ROMO1, RPL30, RPS25, TCP11, TERF1, UBOX5, ZFAND2A
